Paper: PMC9806110 (part 5 of 5)
Source: Rummagene, which extracts columns of genes from supplementary tables. Genes are given as human symbols even where the study used another organism, and not in the table's order.

Column: 41413_2022_233_MOESM23_ESM.xlsx-OSC_VS_OSCL1_L2_L3_findallmarke-Supplementary_Table_16_Different_genes_list_of_CSC_vs_CSCL1_CSCL2_CSCL3
Caption: expression between the CSC and CSCL1/2/3 clusters are shown in Fig. 6i–l and Tables **S16**  Supplementary Table 16
Genes (1318): NIFK, MSN, MZT1, CDCA8, RSF1, CCNL1, MRC2, TUBA1C, UQCRC2, MELTF, SRSF10, SF3B2, DNMT1, NDUFB9, APP, NAXE, AEBP1, RAB2A, NDUFB8, COPS6, PGK1, PHF14, LUM, TIMM8B, PSMA2, CENPE, BLVRB, ID3, GET3, PSMG3, ACTG1, POLR2K, C1orf122, MYDGF, PHB1, ACTR2, MMP9, TAGLN, RBM25, NSMCE1, MARCKSL1, PPA1, CKLF, METTL26, HDGF, NME3, DHX36, ATP2B1, PMF1, SAT1, HMGB2, ESF1, C1S, H2AZ1, MAFB, SNU13, N4BP2L2, HSP90AA1, POLD2, HRAS, NDUFS4, TMEM205, WDR83OS, CKAP5, SNW1, LAMP1, JUN, MYL12A, CTSC, EIF4A1, CENPV, PAIP2, ACTR3, TXNL4A, PPIB, TKT, MPHOSPH8, ELOB, HDAC2, TALDO1, SMARCA5, PCBP2, COX7A2L, RNASE1, ATP5F1B, SELENOP, AURKB, RTRAF, NDUFA3, CCT4, NDUFS5, PFDN2, CCNA2, COL1A2, YTHDF2, GNG5, FKBP7, SEZ6L2, ASPN, UQCRFS1, BOLA3, CALM2, COX5B, EIF4A2, CD74, VDAC1, ANXA5, DGUOK, POLE4, GLG1, COPZ2, SRSF7, ACTB, PTGES3, FKBP8, ATP5MC2, CIAO2B, PNKD, EIF1, CPE, LENG8, IFITM2, ZC3H13, CCT8, KIF22, SNX3, NUCKS1, MYL12B, PRP4K, PFN1, KIF20B, NUCB2, MFGE8, PAIP1, PSMA7, SERPINA1, CNBP, RCN2, LSM8, ATP1B3, PRPF40A, PPP3CA, SF3B1, DHX29, POLR2G, SMIM7, SDF4, PDAP1, BEX3, SSBP1, LTAP1, CST3, PRCP, SERBP1, PSMC6, RPA3, TSC22D1, FN1, PSMB1, TRAPPC1, FTH1, UBE2E3, YBX3, RHBDL2, CD68, GTF2I, CLIC1, IFI6, FDX1, RCN3, APRT, ACTN1, EIF3G, H4C3, KPNA2, LGALS1, ZFP36, PRPF31, CCL4L2, KIF5B, GAPDH, MT1G, ENSA, KDELR1, UBE2V2, VCP, TERF2IP, MPRIP, NPW, PTTG1, SNRPD2, BZW1, SUN2, BGN, THRAP3, AHSA1, SNAI2, PARK7, C19orf53, COX6C, ODF2L, SLC25A6, TMEM256, DDIT4, EIF3E, NSA2, GON4L, EEF1A1, KIF4A, SUMO2, CCDC34, C1QA, ATP5IF1, OSTC, C12orf57, PBK, HSPA5, PDIA3, NDUFV2, P4HA2, SLC25A39, RAN, FOS, CLNS1A, POLR3GL, SPP1, LSM1, SEC63, ATP5MK, PCNP, RGS10, COL3A1, CKS1B, HNRNPA1, DST, CBR1, BST2, DECR1, PHPT1, SLIRP, NDUFC1, TMEM14A, EIF1AX, MTDH, DNAJB6, CDCA3, NEDD8, COL4A2, DHPS, PNISR, EIF3H, KNOP1, RAC1, EPN2, TIMM13, PKM, ASH1L, TUBB4B, SNRNP200, LAMTOR1, LRRC75A, SSR2, ANKH, DCN, H2AZ2, BCAP31, TPR, CSDE1, LSM10, TCP11, WDR11, GPX4, CIRBP, TMBIM4, NOP10, PYCR1, SSNA1, CALM1, GCSH, CRABP2, EIF3A, HADHA, PPT1, VIM, EIF4EBP1, ANP32B, PEBP1, ATP5MG, CCNB2, UBE2A, SYF2, SDCBP, EI24, UBA1, DDX5, ERLEC1, PSMC1, ARF5, TPT1, SSR3, PHGDH, FCER1G, NDUFAF8, PLK1, BASP1, UBXN4, ATP5F1A, A2M, PSMA3, IFI16, SERP1, MAGED1, RAB1A, YWHAE, HILPDA, UPF3B, TCEAL9, NDUFA6, PA2G4, FIS1, PDGFRB, DCTN3, TRDMT1, PLS3, POLR2H, ALKBH5, SRM, B2M, SSB, GSPT1, SRRM1, ELOC, GPC1, CD99, CALU, CRYAB, HSP90B1, ITGB1BP1, MT1E, TRAM1, RBPJ, PSMC3, COL18A1, CCNL2, LSM6, SRSF3, DLGAP5, PRC1, NEU1, IFITM5, ROMO1, HMMR, ZEB2, TOP2A, PCLAF, COMMD6, SMC5, SNF8, RSRP1, GPX7, LAMTOR2, PEMT, ZFP36L2, PDCD6, ACADVL, TECR, HNRNPA2B1, EBNA1BP2, TRAPPC2L, THY1, IFI27, EIF4H, LMO7, IGFBP7, OST4, CKB, S100A10, RSRC1, COX4I1, DEPDC1, SERPINF1, SNRPC, BLOC1S1, ALPL, LDHB, OLFML2B, MPC2, TLE4, CSTB, CWC15, ESD, SKA2, TXN2, HNRNPH1, ANXA1, SNRPG, PGLS, LIMCH1, CCT6A, PNN, DDAH2, LRP1, AURKAIP1, FKBP11, TRIR, UQCR10, TCEA1, EIF3D, NCOR1, HP1BP3, CDC26, CCDC167, COL4A1, CFL1, P3H1, SOCS3, HLA-C, NUPR1, TMSB10, CKAP2L, CCK, CD9, ENO1, TPM4, DPP7, TMEM167A, LMO4, HNRNPK, DCXR, COX6B1, COXFA4, RBM8A, MACROH2A1, NDUFS7, APMAP, TBCA, SUPT16H, IFNGR2, SPCS1, ACP1, CD14, HNRNPDL, TMCO1, TOMM7, HLA-DPA1, ANXA2, PRDX5, PSMB5, GSTA1, MZT2B, BANF1, PDLIM7, ARL4D, UCHL1, IER3, SNRPB, KHDRBS1, CERCAM, SMARCB1, MARCKS, CDK5RAP3, IER2, CNN3, GPBP1, NINJ1, MTX1, APOC1, NSD3, CTHRC1, HMGB1, RHAG, C9orf78, METTL5, PCOLCE, AKR1B1, NDUFA2, TRMT112, NOL7, PPDPF, ERH, UXT, KAT2A, TAF7, KTN1, HTRA1, UNC5B, LSM3, TYROBP, MDFI, B9D1, DDX46, LSP1, GOLGA4, NAP1L1, CHTOP, LITAF, HNRNPAB, FUS, TAF1D, EIF5B, SMC2, MICOS13, TPRKB, SFPQ, PHB2, HSD17B11, MMP14, DAD1, PPIE, PSMA4, CTNNB1, POLR2F, TLN1, SNRPF, HINT1, NAA38, INTS1, GTSE1, NNMT, HLA-B, DKC1, DUSP1, IGFBP4, ECH1, COL12A1, COPE, NUCB1, DNAJC19, CTSB, PMVK, MPHOSPH10, AUP1, HSD17B10, H1-0, NDUFA11, DYNLL1, YWHAB, THOC2, SGO2, RNASEH2C, TOMM20, SPATS2L, HNRNPM, TPM3, ARLN, DDX17, PAPOLA, NDUFC2, MLLT11, EEF2, PSMB3, ZRANB2, MKI67, CALD1, RNF7, PRDX1, DNAJC15, SRGN, H3-3B, LSM7, PTP4A2, ASPH, CYC1, GNB2, PTN, PSMB7, GTF2H5, NME1, DPM3, GADD45B, U2SURP, PTGDS, TUFM, HES1, BUD31, SELENOW, HNRNPA3, PDCD5, PSMB2, ITM2B, CCL3, CDC37, SRSF9, MYH10, CDKN3, TROAP, PLEC, UQCRQ, CCDC80, TVP23B, EEF1D, TMED2, MANF, HAX1, NDNF, COL5A2, VCAN, MT1X, FAM32A, NACA, GLRX5, RTN4, RPN2, HLA-DRB1, VTI1B, SET, RAB7A, PLOD1, CHD9, KCTD12, SMC3, CEBPD, UBE2D3, VPS28, ZBED11, TYMP, TMA7, GTF3A, TXN, ARL6IP5, SIVA1, H2AC6, MAD2L1, MYH9, C11orf58, JUNB, ATP5F1D, HNRNPC, FTL, TTC19, LAMB2, ITGAE, HSPE1, TUBB, VDAC2, HNRNPH3, XRCC6, AKAP9, FAT1, HSPA8, PRRX1, ARMCX3, PHF19, SERPINH1, CCT5, POMP, PTMA, HSBP1, ATP5MC1, AAMDC, NUCLEOLIN, COPS3, CD63, TMEM14C, SF3B6, PRPF38B, ACAN, NAA10, CENPA, PSMD4, CIB1, HCFC1R1, AHCYL1, CAVIN3, RNMT, SLC25A3, COL11A1, RAB11A, UBE2D2, URI1, PSMB6, ASPM, SH3GLB1, CAMTA1, DNPH1, TCF4, EMILIN1, CADM1, MYL9, PTH1R, ABCF1, PCBP1, UQCRB, MMP13, ITGB1, TPM1, CHID1, FXYD5, PRKDC, TMBIM6, RNH1, SUMF2, H2AX, TSC22D3, RASD1, PCMT1, ATP5PO, MTCH1, SDF2L1, ILF2, ITPA, LRRC1, C1QC, HMGB3, COX8A, TMEM50A, RHOBTB3, VPS29, STUB1, DPT, YBX1, SLTM, PYURF, S100A6, TMEM208, SRI, SLC25A5, CAP1, ANKRD11, CHMP4B, YWHAQ, DDOST, KLF10, UPF2, CARHSP1, CENPX, GCC2, TM2D3, ANP32A, DMAC1, POLR1F, COX7C, PSMA5, SPATC1L, TMSB4X, SRP72, HSPA1A, NDUFAF2, HACD3, ANP32E, YPEL3, SREK1, PRMT2, NUDC, IFI27L2, STX10, MAGOH, PDIA6, NDUFB11, CD24, FAM114A1, PDIA4, UBB, EIF2S2, CBX5, CDK1, SRSF11, SUMO1, NDUFB2, KRT10, ATP6V0B, SPTSSA, DYNLT3, COX7B, CA2, SUB1, AIF1, SMC4, HEXA, NDUFB10, NDUFA12, NPM1, ISG15, ARPC1A, USP16, ANKRD36C, RHOC, GLO1, IQGAP1, CALM3, PSIP1, AP2S1, COL6A1, CRIP1, ILF3, SUMO3, MEF2C, THBS2, CCN2, LUC7L3, EMC3, GGH, FXR1, GNL1, SF1, PRDX4, CDC5L, TGFB1, CENPW, CLEC11A, COL6A2, CCDC124, KDELR2, SOX4, KIF2C, DDX39A, SRP14, CCNI, CDC20, APEX1, TTC3, ID1, ATP5F1E, CALR, BTF3, NUDT1, VBP1, CDC42, ATP6V1G1, ZNF638, ATP5MJ, LMAN1, NDUFB4, CCDC88A, PSME2, RCN1, RAD23A, ADI1, SFRP4, BPTF, BCL7C, FOSB, ATP5PF, LGALS3BP, COL1A1, GTF2A2, HNRNPU, NOC2L, S100A13, SLC25A51, BBLN, VAMP5, SNRPE, METAP2, CCNB1, COX7A2, COPRS, DRG2, ATP1B1, RSL1D1, ATP1A1, RALY, TCEAL8, WASF2, ZFHX4, QTRT1, MICOS10, FSCN1, SNRPA1, MMP2, WDR45B, TUBB2A, EGFL6, KDELR3, COA4, BTF3L4, FAM174C, TUBB1, SON, PRDX2, ID2, HMG20B, RSBN1L, LMNA, NDUFV3, CCT3, NCLN, SEC61G, ZNF593, RGCC, ARL6IP1, PRRC2C, RDX, KRTCAP2, ANKRD12, GABARAP, POLR2L, CACYBP, CGGBP1, ARL4A, EIF5, PHKG1, TRA2B, ADH5, PPP4C, SLC29A1, ZSWIM7, CNIH1, ATF4, TNRC6B, SUPT4H1, TPI1, NUDCD2, H1-2, NUF2, AURKA, YWHAH, CDH11, TMEM119, ITGB3BP, POP4, UBL5, CDK16, COA8, UBE2N, APH1A, FAU, EMP3, DYNLRB1, COL6A3, LRPAP1, NDUFAF3, SSU72, HLA-DPB1, TMED9, ATPAF2, RBIS, SRPRB, ATP5PD, TMEM126A, C19orf12, FUNDC2, NKAP, TIMP1, TNFRSF12A, OMD, BNIP3, SH3BGRL3, UBE2C, YY1, NONO, TPM2, GUK1, COMMD3, UBE2T, ATP5F1C, PSMD7, MLF2, CYBA, APLP2, NEMF, LAPTM4A, TAGLN2, MLEC, HIKESHI, CFD, GUSB, TAX1BP1, TENT5A, BIRC5, TCF25, PTBP1, IBSP, DNAJB1, S100A4, DYNC1H1, GMFG, UQCRC1, TMEM14B, SRRM2, SLC39A1, TUBA1A, WDR18, BUB3, DDT, CCL3L1, COL5A1, UQCR11, LAMP2, PLEKHA5, PSME1, SDC2, NFIC, EIF1B, MGST3, HNRNPD, PPIG, UQCRH, RRBP1, YTHDC1, EIF3I, FSTL1, CHLSN, SEC31A, SERPINE2, CCN1, CPNE3, CTSL, TRAPPC3, MAP2K2, ENY2, MZT2A, CMSS1, NIPSNAP2, FAM133B, RHEB, MT1M, ACTA2, TACC3, SRSF4, SPC25, FBL, BTG1, CEBPB, PRELP, NIPBL, EIF5A, CCT7, SLC75A1, DPY30, KLF6, P4HB, IAH1, MDK, LARP6, ATP5MC3, CZIB, HSPB1, LDHA, NOP53, LSM2, CSNK2B, PRKCSH, ARL2, CBX3, DDX18, GADD45G, ATP5PB, DEK, COL16A1, RBM39, STAT3, CNIH4, UFD1, ZMAT2, NANS, MYC, CFDP1, ZFP36L1, SPARC, CAMLG, OAZ1, PSAP, GPS1, FDPS, CKAP2, JTB, CDKN2A, EML4, ATP6V0E1, AHNAK, GSTP1, CDC25B, DDX24, HES4, LAPTM5, ARPC2, FKBP10, VAPA, HMGN2, FLNA, MRFAP1, EIF3F, PLP2, ARPC5, GSN, RTF1, POSTN, RANBP1, MIF, PTMS, TOM1L2, POLR2E, IMPDH2, HM13, OAZ2, TMEM259, OGN, H3-3A, ANAPC11, GPX8, HSPD1, SEC11A, MYO15A, TCP1, MT2A, RAD21, VGLL4, TOMM22, TGFBI, SKP1, DUT, ATOX1, PPP1R15A, IGFBP5, NDUFB7, CD320, GLRX3, SELENOS, TUBA1B, MMADHC, RAB13, PRPF6, GOLGB1, SRP9, YWHAZ, EIF4A3, PPP1CB, HLA-A, FABP5, NELFE, FLOT1, TPX2, FAM162A, NDUFS3, NARF, NKTR, YIF1A, PPP1R14B, CXCL14, SOD1, RER1, NPC2, LAMTOR5, PI15, NDUFA1, IDH2, SELENOK, PRPSAP2, C1R, P3H4, ISOC2, SCAF11, FNBP4, TNC, HLA-DRA, HSPA1B, LY6E, ARF1, VDAC3, RGS3, HAPLN1, POLR1D, ENAH, IFT20, INTS6, MT1F, CKS2, PFDN4, SYNCRIP, GSTM3, TPST1, CSRP2, HNRNPR, RBMX, EGR1, EMP1, ASPSCR1, JPT1, SEPTIN11, PMP22, CHCHD2, MXRA8, ADRM1, FIBP, CKAP4, PSMA1, CCL4, GABARAPL2, NDUFB3, LGALS3, MYL6, ATF3, SGCB, MAP1B, CANX, PRDX6, PIGT, STRAP, SERF2, TMEM219, CENPF, GADD45GIP1, LSM5, RNF181, IFT25, BRI3, H1-10, PCNA, SAP18, STMN1, PIN1, SNRPD1, NUSAP1, MESD, PFDN5, CBX1, VMP1, VKORC1, MAGED2, ARGLU1, JAK1, SMIM10, ERGIC3, HSPG2, FKBP1A, GAMT, ATP6V1E1, BAZ1B, CEBPZ, ST13, IFITM3, ALKBH7, CDC42EP1, LIMA1, UBE2L3, BRK1, HNRNPA0, FRG1, CTSK, TMEM59, ELAVL1, SRSF5, PABPC1, EDF1, ARPC5L, PCDH9, EIF3M, EID1, JUND, PTRHD1, NT5C3B, IMP3, HMGN1, GJA1, NDUFB5, TMEM258, ORMDL1, TUBB6, ATP5ME, TK1, RBX1, HMGN3, ARPC1B, EIF3L, MORF4L2, C1QB, CTSD, SMIM26, CD151, ACP5, CNPY2, IFI44L, PPIA, USP11, CLPP, TYMS, MDH2, NICOL1, RUNX2, COTL1, ATRX, NOP56, CDKN2C, ADIRF, COXFA4L2, BSG, WSB1, OS9, GPATCH4, CREB3L1, KPNB1, TIMP3, UBE2S, RPS19BP1, COX20, UFC1, TATDN1, WIPI2, HSP90AB1, NDUFA13, DBI, SEPTIN7, GNG11, ATXN10, CYCS, FGFR1, TMED3, DTYMK, SEM1, MSRB2, TXNDC17, HLA-E, RAB31, SERPINB6, ZFAND5, ATP5MF, CFH, EEF1B2, UPF3A, TMSB15A, OLFML3, DYNLT1, SNRPD3, GNL3, AHI1, SAT2, APOE
